Source: Rummagene, which extracts columns of genes from supplementary tables. Genes are given as human symbols even where the study used another organism, and not in the table's order.

Genes (12): COL3A1, EFEMP1, ELN, ESR1, FBLN5, LOXL1, LOXL4, MMP1, MMP10, MMP9, PGR, TIMP2
Column: genes-16-00005.nxml-Table_4-Gene

Paper: PMC11765207
